Source: Rummagene, which extracts columns of genes from supplementary tables. Genes are given as human symbols even where the study used another organism, and not in the table's order.

Genes (25): SELENBP1, DLC1, FRY, FBLN5, ATP1A2, ASPA, FOLR1, EMCN, PTPRB, LPL, ABCA8, CLIC5, CFD, GNG11, TEK, CLDN18, GPX3, FAM107A, CYP4B1, NPR1, CDH5, PECAM1, FHL1, CACNA2D2, NR3C2
Column: main.nxml--Symbol_of_genes
Caption: CLIC5, CYP4B1, TEK, EMCN, FBLN5, FOLR1, NR3C2, CLDN18, DLC1, and GPX3 are presented in **Table 3**  List of the top 25 downregulated genesABCA8SELENBP1FAM107ACACNA2D2FHL1CLIC5CYP4B1TEKEMCNFBLN5FOLR1NR3C2CLDN18DLC1GPX3NPR1ATP1A2ASPAFRYPECAM1PTPRBLPLGNG11CDH5CFD

Genes (828): KIF22, MTCH2, SNRPB, FBN2, E2F2, FKBP4, RANGAP1, HSPD1, RAD21, CYP4F11, VRK2, SERPINH1, PPIF, DHCR7, PLP2, F2RL2, CDK4, LSM1, CHST2, DUS1L, TIMM9, MYO7A, COPE, PCYT1B, GTF3C3, PIR, SLC4A3, PRC1, RPP40, DPM1, NCK1, PRDX4, DSP, POLR3D, UGT8, CALML5, STEAP1, EIF6, METTL1, PFKL, B3GNT4, XRCC6, IL12RB2, TRPS1, PPM1G, SLC5A6, RBBP8, CDC7, FTSJ1, COPS6, PLAU, PRPF19, BAG4, TCF15, SRPK1, COL5A1, CHAF1A, ALDH3B2, COL11A1, KLHL12, PLD1, GNB5, YEATS4, RAD1, POLR3G, CENPE, PLK1, PFDN4, PTDSS1, ELOVL4, RAD51C, AVEN, ILF3, MAPK6, NHERF1, HMMR, PHB1, PAK6, SMC4, UBE2C, POLB, ADAM23, CRABP2, UMPS, XPO1, FOXK2, YWHAZ, PRCC, RABIF, CORO2A, MED20, COXFA4L2, PRAME, TMPRSS4, FAP, SLBP, GNG4, SLC35B1, RPS6KB2, PSMC4, CXCL14, KRT15, PCYT1A, ENOPH1, ALOX12, EDN2, CCNE2, CLPP, NIT2, NOX4, NDUFA9, TEAD4, ACTL6A, HPRT1, CCNC, RAP2B, CKAP4, TIMM8B, GART, PAX9, EPHA1, ITGB8, ENO2, ABCC1, KDELR2, HR, DUSP11, TRAP1, PAK1, MTHFD2, SUPT16H, COPS3, TNFAIP6, MKKS, MRPL28, CDH1, BMP7, POLE, SLC38A1, BLM, FARSA, IFI16, COPB2, MCM3, UBE2H, BRCA1, ADAM12, ALDOA, NUP155, PRDX2, GUCA1A, CHEK2, HOXB7, WDR3, GAMT, GTPBP4, LSM4, LIG1, PDK1, GOT1, PLK4, UNG, SNRPD3, MMP1, BID, EIF4G1, ENTPD7, SH3GL1, GREM1, EIF3I, SLC7A1, NTRK2, INA, SNRPB2, RBL1, CENPF, VRK1, PRKAB2, DRG1, SPTBN2, TDG, CDC25A, RUSC1, TBL1X, RPA3, SERPINB7, MDK, POLR1G, LY6D, TK1, F12, LAPTM4B, ADRM1, TOPBP1, PYGL, CASP3, CCT4, NARF, PI3, SDC1, PSMB3, CDC123, DNMT1, CPOX, MMP13, ITGAV, DAP3, NUDT21, GSS, DSG2, RRM2, CDC6, IL2RA, KRT31, PSMA4, CBX3, CHEK1, SMARCC1, MMP3, SLC25A40, ABCB6, DSC2, NLE1, PIK3R2, NOLC1, CLDN1, SNRPE, MIF, CKS1B, TPM4, SKP2, ALG3, EXOSC5, KLF5, P2RY6, PLOD2, GJA3, BCL2L11, CDC42SE1, PIK3CA, RAD51AP1, TXNL4A, PHKA1, ME1, CXCL13, NT5M, SUB1, ZNF217, RDH16, IDH2, EEF1E1, FXR1, SFN, CMAS, GTF3C2, KIF2C, TGFA, DLG5, TBCE, POSTN, TIMELESS, VSNL1, EIF3J, GTF2E1, COPS7A, PRPS2, SRPK2, DCK, PTHLH, TFAP4, BARX1, RAD54B, UCHL3, MRPS15, GPR87, WASF1, CALML3, PKP2, VCAN, CDYL, PSMB2, RAD51, PRPF4, HSF2BP, CYB5R2, SIM2, CYC1, ATP6V1C1, FH, MDH1, SERPINI1, CHORDC1, SLC16A1, POLA2, AKR1B10, DR1, CDK5R1, SYNCRIP, ACLY, ATR, GALNT2, TWIST1, MRPS7, GGH, FST, PTGES, PPP2R3A, ITPA, PRKX, CLCA2, DVL3, NDUFB5, CSNK1G1, MCM5, NONO, PFKP, TARBP2, HLTF, SHMT2, MEN1, SEC22A, DDX18, ALG6, POLR2G, P4HA1, PHB2, FBXO5, MTHFD1, IGFBP3, JAG1, GPC1, UBFD1, TAF1A, SYNGR3, SPRR3, WDR4, SLC2A1, VDAC3, CEP250, JUP, COL7A1, MAGEF1, IGFBP2, TPX2, MMP10, CBR3, PDCD10, PAFAH1B3, AP1S1, CBX1, PRRG4, HOXD11, NDUFAB1, TRIM29, PCNA, COX6C, GAD1, NEK2, GPR19, MRPS35, BIK, GAL, WNT5A, PUS1, FBXO22, ADSL, TFDP2, RCN2, PSMD11, BCL11B, SQLE, PRMT5, PAK2, CALU, DLL3, CALB1, SLC39A6, HDAC2, RNMT, ASNS, MTX2, DSG3, ATRN, KHSRP, TWF1, YKT6, KPNB1, LOXL2, EFS, TPD52, ST14, RAD23A, CASP2, IRAK1, ARL4D, COPS2, POLR2D, TRAF2, XRCC3, EIF4EBP1, RNPS1, RAE1, KRT14, CPSF4, HMGB3, SMUG1, PSMD8, PFKFB4, CSTF2, ADORA2B, KIF3C, POLR2K, SNRPA, COX6B1, C17orf75, PTGES3, POLQ, RAB3B, RNASEH2A, CABYR, CDKN2A, PCCB, KIF2A, SLC2A5, PTPRZ1, BLMH, ITGA6, CA12, VPS72, DLG1, NCBP1, MMP14, LSM5, F11R, DNM1L, COX5A, S100A11, PKP1, GCAT, LAD1, COX8A, FAT2, AATF, GPNMB, POLD2, GSR, NAP1L4, EGFR, MAP7, MYBL2, AP2S1, THOP1, SUPT3H, FADD, COCH, LETM1, SPP1, CCNA2, MED27, RECQL4, STAMBP, AIM2, ILF2, PITX2, RHCG, ADM, TOR3A, PC, IL11, IL1RAP, ZNF107, KRT16, SHOX2, PBK, EPHB3, NTS, G3BP1, RFC2, KCNG1, NSDHL, DKK1, MEA1, CSE1L, OSGIN1, FXYD3, FGD1, NRCAM, HAX1, RPN1, CYP24A1, UGDH, SLC7A11, MAZ, UBE2M, HIF1A, STX6, ETFA, DNMT3A, XRCC4, ADD2, TFG, PREB, DNMT3B, SERPINB3, LYPD3, DSC3, HAT1, BNC1, PLOD1, IGF2BP2, MALT1, TFR2, TMPO, PGK1, AHCY, SNAI2, B4GALT3, BARD1, TP63, E2F6, SORD, KRT10, GNL2, NUCLEOLIN, AMMECR1, IVL, SIAH2, MRPS30, TYMS, COX7A2L, DUT, STT3A, CAD, TRIP13, PSMD3, ESPL1, SENP2, THBS2, SLC7A8, EBP, IL1RN, NUP50, RBP1, NMB, PHGDH, KCNK1, APBA2, CDK5, SLC2A4RG, DPP3, APEX1, LEF1, TAF2, HYOU1, BAZ1B, UBL4A, RNF7, PERP, NCBP2, CCNB2, MKI67, NDUFB4, SOX4, UBE2V2, ARHGEF5, MPZL1, CDK6, NPL, KRT5, GJB5, NFS1, LTBR, ZNF74, LAGE3, RUVBL1, UBE2A, TSPAN5, PSMD12, CA9, E2F1, POLR2F, SLC25A5, POLE3, HOXA1, PLEK2, RANBP1, BANF1, P4HB, B4GALT4, MCM6, GTF2IRD1, SSR3, GPSM2, DDX56, BUD31, TIMM17B, DLX5, SMARCA4, PSMB5, KRT19, MRPL17, HEBP2, MYNN, CDK2, DGKA, GMDS, TFCP2, ADA, NUCKS1, HMBS, SEMA7A, FBXL6, CYP27B1, APEX2, TIMM44, EIF5A2, TFAM, EXO1, MARCKSL1, LMNB1, NMD3, XPOT, GPX2, TDO2, SNRPC, PSAT1, HSD17B1, RAPGEFL1, ABCC5, HDGF, ZW10, CACYBP, ZNF384, RAD54L, PMAIP1, UCHL5, TTF2, NDRG1, NIPSNAP1, RFC5, SLC39A2, EHHADH, PSMA7, ABCF2, ATP1B3, TUFT1, PNO1, SEC61G, ACBD3, COPZ2, SPOCK1, CDKN3, TIMM17A, RFC4, MAPK13, MSH2, COASY, PAX6, SMC2, IL22RA1, YARS2, PRKDC, ATF5, SLC7A5, HSD17B10, HCCS, CHAF1B, TTK, SOX12, IGF2BP3, CEBPG, KIF23, CCT2, NRBP1, EIF2AK2, GOT2, LDHA, WNT10B, ARL4C, CDC27, PDIA4, POLE2, CENPI, MTIF2, LDB1, SPRR1B, PGD, OVOL1, ENO1, HDAC1, PPAT, SLC1A5, PSME3, SERPINB2, KIF11, RCE1, SNRPD2, TROAP, ITGB4, PSMD14, LBR, NXT1, SPHK1, GPD2, FGFBP1, STIP1, NDUFA1, CRKL, GPR161, YWHAQ, SLC3A2, PPIH, ADAMTS12, COX5B, PSMB7, ABCE1, PTPRF, NDC80, CDH3, SEC61A1, ZDHHC13, TMED2, TCOF1, CCNF, GYS1, MDH2, PRIM2, SLC25A13, LIMK1, GCLM, PSMD1, TXNDC9, TMED3, CLDND1, EIF3B, AURKB, BYSL, SPINT2, TFDP1, MMP9, RRP1, CTTN, HRAS, VBP1, COL3A1, AURKA, UCHL1, TFRC, KPTN, HOXC10, RGS20, DYNC1I1, SMO, SRPRB, KPNA1, PES1, STIL, IGLL1, PPP1R2, PARP2, KPNA4, DEK, SLC1A4, KCNJ10, MYL6B, MTX1, F2RL1, GALNT1, HOMER3, ZNF146, FANCA, S100A9, GMNN, SGPL1, COL1A1, PTPN2, BCL11A, SLC33A1, BUB1, RAB38, GJB3, NKRF, CELSR2, ZNF639, SYT1, MRPS12, IGSF3, CCT7, PKP3, RFC3, CPSF6, FEN1, LHX2, USP5, HMGA1, FASTK, NUP107, TMEM147, GLTP, GTF2E2, TRPM2, LIG3, GINS2, MMP12, POP7, MEST, SDF2L1, PTS, COL17A1, AUP1, PSMC5, TPD52L1, CIB2, PFN2, HK2, SMARCB1, CBR1, KLK6, CNNM1, CCT6A, DCUN1D1, EZH2, APRT, LOX, PLXNB3, STK24, MLF2, ENOX2
Column: mmc1.xlsx-Table_S2-Unnamed_1
Caption: Supplementary data 1

Genes (731): MPDZ, SPTAN1, SYNPO, MYLIP, APPL1, CAST, COLEC12, EPHX2, MITF, PPARG, OPTN, FILIP1L, ETV1, DPEP2, CDH19, FCN1, SNX1, NEDD9, EFEMP1, LAMA2, RPH3AL, NR3C1, ITGA9, NPY1R, ST3GAL5, CCDC68, IL15, RAPGEF2, RBMS3, PTPRB, IER2, RPS6KA1, CLIC3, ATP8A2, RTN1, IGFBP6, TRPV2, CREBL2, C5, DNAH9, NKTR, HEYL, JUND, PIK3C2B, MEF2C, RASGRF1, UIMC1, CD1C, DMD, TBX4, PHF1, BTD, VEZF1, RGS11, ATP7B, EYA4, NFIC, RGS3, MYH11, GNAI2, FOXF2, CITED2, FABP4, SOD3, FOXF1, FGF14, PDE4A, PLLP, ACOX3, SLC7A7, SLC8A1, PCF11, PPP3CC, REV3L, CYP4B1, PER3, CACNA1H, CTNNA1, DPP4, EMCN, IFIT5, SGCA, RASSF7, ARHGEF10, CDC42EP2, FOLR1, PXMP4, MAK, C6, TYROBP, DPYSL2, AKAP12, ENPP4, PECAM1, RASSF1, CLEC10A, PDE1C, PAPSS2, KCNK3, CSF3R, GSTM5, PLCB4, AQP1, CAMP, ACSL5, KLF4, F8, SRGN, CKB, SFTPC, ANXA6, TGM2, S100A4, STXBP1, SPRY2, HSPB8, FLI1, CEACAM6, ARHGEF3, TSPAN32, UBL3, UNC93B1, IRF1, CDKL2, UTRN, PRKCZ, EIF1B, PARVA, MRAS, TTN, HSPB7, SLC25A20, ASL, RGN, SOX17, NPDC1, KLF2, GNG11, IQGAP2, FOS, CFD, SLC16A5, EGFL7, RAPGEF3, C1orf21, CYP3A5, PCDH17, LMCD1, PMM1, KCNJ15, TGFB2, MYLK, RORC, ARHGAP6, CTNNBIP1, AOC3, DNASE1L3, SCN2B, FHL1, CACNA2D2, VWF, CLIC5, BMP2, RPL15, ACADVL, LYST, ANK3, RRAS, PDLIM3, TEKT2, DDAH1, PDCD6IP, ABR, GATA6, KCNA5, LRRC32, HYAL2, FRZB, ATP2B4, AK1, TNFRSF14, GCA, PGR, ABCG2, SELP, ALOX15B, MYEF2, TCTA, FCGRT, TMEM50B, PCDH9, GRK5, XPC, PRKAR2B, ITGA7, DMPK, NR0B2, ITIH3, PMP22, FGF9, STX2, NR3C2, SERPING1, RNF130, PRKCE, FOXA2, TPPP, MACF1, LIFR, MAP3K14, GNAQ, PHF11, ACSM3, CLCN4, MS4A2, AR, SLC26A2, HYAL1, MAOA, GPX3, CASQ2, TRIM36, TSPAN13, TGFBR3, FRY, CTSS, ENG, CD33, DDC, COL4A4, NOD1, VGLL3, DSTN, CLCN6, ERBB4, CADM1, LMO2, SLIT3, CFP, NME5, LTBP2, SCNN1B, CYP27A1, RHOA, CALCOCO2, NR4A2, GAL3ST1, ZFPM2, ATF3, IL7R, ROCK2, RHOB, SCGB1A1, WWP2, CTSF, MSRA, MYOZ1, HAGH, DAPK1, PCM1, SLC35A1, REPS2, PDLIM2, DGKD, CDO1, CAPN2, ABCA8, LMO3, PTGER4, MYOC, CCRL2, PIP5K1B, ADCY9, FZD4, MSRB2, SLPI, NR2F1, FMO5, SORBS1, MTHFR, PLA2G1B, ACOX2, ACACB, CHN2, SMAD6, ATG7, CHKA, SSTR1, GDF10, GJA4, ST6GALNAC5, SYNJ1, GABARAPL2, F10, KLF6, DMXL1, DPYD, MAPRE2, HLF, SLC7A2, IL11RA, LMO7, AKAP11, QDPR, EVI5, SLC37A1, EMP2, GCHFR, GPRC5A, IL7, MEIS2, CACNA1D, TNS1, KIT, ASPA, VIPR1, PRRG1, CD151, CALCRL, SAP18, FHOD1, PRDM16, NISCH, DLC1, ADCY6, STX3, LAMB2, PPP2CB, CRBN, TIMP3, FHIT, RRAD, DNAI1, PLXNA2, TMPRSS2, SORBS3, RASSF8, GAK, TSC22D1, TSPAN8, ID4, TACC2, PEBP1, HSD17B6, CAT, CIRBP, COL13A1, SPAG6, SNX2, AMT, ALOX5AP, CUL3, PRKD1, MAP3K8, SGCE, GADD45G, KCNQ1, TBX2, CXCL12, RCAN2, SESN1, RSU1, TYRP1, SHC3, PDE4D, CTDSP2, KLF9, OLR1, PRKCH, SGCG, MGAT4A, PACSIN2, TPPP3, TEK, PALM, ITPR1, CX3CL1, ATP1B2, ARHGEF2, PTGDS, TRPC6, MSLN, MAN2A2, MASP1, PPARGC1A, BAG1, FAM107A, CRTAP, LTBP4, STAT4, ALDH3B1, FGFR1, ITIH4, IL18RAP, LRRFIP1, TGFB1I1, ATP1A2, PRELP, CKMT2, PBX3, PRKAR1A, ETS2, MNDA, CTNNAL1, MYO9A, SPTBN1, KIF13B, MPP1, CLIC2, ADH1C, MARCO, AQP4, TLR3, RASSF2, HSD17B4, PCCA, PDE2A, CD55, C7, TCEAL1, ALPL, CX3CR1, LAMC3, MAN1A1, BMPR2, NEBL, DUSP6, ICAM2, CD93, PPP1R3C, ITM2B, CCPG1, SELPLG, PBXIP1, CCND3, CAPN9, STX11, CD52, RASL12, TSPAN12, PTPRU, NR4A1, SMARCD3, RPGR, SEMA3G, FBLN1, ABLIM1, HCFC2, MBNL2, DHCR24, MYOM2, RAB14, IL6ST, MAGI2, CD81, NPC2, GADD45B, EPAS1, JUN, BTK, PTPRN2, SH2B3, NFE2, CACNA1C, PRDM5, GFRA2, KCNJ8, KCNAB1, PDE4DIP, CDH5, IKZF4, FGF7, SH3BGRL, FGF18, TGFBR2, DACH1, PLEKHB1, TFPI, TJP1, KCNB1, ARRB1, ANK2, MYO5C, LYVE1, DIRAS3, ADD1, EPB41L4A, PDE5A, LZTFL1, TLR4, RANBP17, VIM, EDNRB, ADARB1, CTSH, DAPK2, APOH, SLC22A4, HOXB5, AQP3, MZF1, PIGR, MAN1C1, CGRRF1, SLC22A3, ADPRH, PAFAH1B1, VAPA, SLC25A4, STK10, HPN, ALDH6A1, CETP, CD36, AXL, PROS1, SLIT2, EPOR, CLEC1A, DUSP22, VPS11, PPBP, WDR13, GLRX, AKTIP, TRPC1, GYPC, PDK4, SLCO2A1, CLDN18, NFIB, MLH1, SGCD, TFF3, DES, CD59, CAV1, SLC43A1, ACADSB, TRIM44, POU6F1, RIPK1, SLC1A1, RAB17, RAP1A, WFS1, CA4, AZI2, WASF3, ANXA5, MUC1, PLCB2, CRYL1, PPP1R12B, HPGD, HNMT, KDR, ETS1, RRAGA, WFDC1, IFT88, EZH1, TSPAN3, LPL, NBEA, C4BPA, MTM1, SERPINA1, LGALS3, GFRA1, PTPRM, DUSP1, CLN5, NTRK3, ACADL, NDRG2, HIF3A, ANKRD1, DPT, KLHL2, C3orf18, ADRB1, PITPNA, RPS6KA2, FCN3, BHMT2, SFTPB, JAM2, CISH, ELN, ATXN2, MAP3K3, MFNG, COX7A1, SELENBP1, SMAD7, GMFG, SDC4, PRKCD, NR5A2, MAL, PGC, CPB2, HDAC5, ICA1, RCBTB2, LAMA4, ID2, RGS2, ANXA11, FGFR4, TSPAN2, VAMP3, ITM2A, ASAH1, SVEP1, CRYM, GAB2, PODXL, TNS3, CCNI, BMP5, APBB1IP, SLC39A8, TIE1, CTDSP1, MYL9, CRIP2, CLDN5, HERC1, PER2, PAM, PTPN21, VAT1, NFAT5, WIF1, SP110, SFTPD, FAM8A1, ACVRL1, GABARAP, TPK1, LCAT, RAPGEF4, KPNA5, SFXN3, PLN, FMO3, RAMP2, PLA1A, GATA2, DYNC1LI2, RFX2, MOAP1, ECM2, FBP1, SRI, SNTB1, KCNK5, FOLR3, VSIG4, TK2, ANXA4, PKIG, SRPX, FSTL3, PURA, CLUL1, RGS5, SPOP, NPR1, NXF3, PTGIS, KL, FYCO1, FHL5, CD34, NPFF, RUNX1T1, GAS7, EGR1, UNC13B, ERCC5, ZMYND11, ABCA3, STX7, FBLN5, CTSO, PTGER2, ING3, ME3, USP25, CDKN1C, SPARCL1, IL18R1, PNRC1, NDFIP1, TRAK2, MAOB, RECK, TSPYL2, AP1S2, CST3, KRT7, ACTG2, PLCL1, IL1R1, GRIA1, CNTN6, PDS5B, MGST3, DDR2, PARP4, LY75, TLE2, PHYH, GPA33, NR4A3, COL4A3, CPA3, NRGN, MMP28, DCP1A, APBB1, NINJ2, ST3GAL6, GAS6, CFH, CNN1, DNAAF11, EDNRA
Column: mmc1.xlsx-Table_S3-Unnamed_1
Caption: Supplementary data 1

Genes (1546): GSR, SPOP, MYL9, RFC4, FOXA2, CHEK2, LZTFL1, TRAP1, CABYR, MS4A2, PLN, F2RL1, MLH1, SPAG6, EFS, TRPC1, IL15, CAPN9, ME1, MMP3, CMAS, COLEC12, ZNF384, PREB, APBB1, CHORDC1, CCNE2, ITGA7, NLE1, ITGAV, MZF1, FANCA, VWF, SMARCA4, LDB1, TTF2, SLC25A40, BRCA1, CRBN, LAGE3, FOXF1, MMP12, ABCF2, ZFPM2, CAD, RHOB, MYOM2, DAP3, RASSF2, RBBP8, PTGER2, ASAH1, LMO3, PLCL1, PPP1R3C, NCBP2, YWHAQ, STEAP1, CHN2, ECM2, MSLN, GDF10, ZMYND11, IL6ST, PDK4, TRIP13, LAMB2, TBX4, APPL1, HCCS, XPOT, FRZB, GAB2, PTGES, ARL4D, E2F2, UNC93B1, MEN1, BCL11A, LAPTM4B, CDYL, TNFAIP6, RABIF, SERPINA1, IFT88, DSC3, PLOD2, ID4, ENO1, ASNS, PBK, GRIA1, PLEK2, ENPP4, CORO2A, PTGES3, ILF2, CAPN2, GATA2, VRK1, SGCD, ABCC1, PPP3CC, KRT14, CAST, BUD31, LOXL2, MTCH2, TEK, CUL3, PDE4A, FADD, CRTAP, PRKAR2B, ABCA3, RASGRF1, POLR1G, IL11, KL, PLAU, CALML3, CTNNBIP1, SRI, ADARB1, RGS3, SLC22A4, TRAF2, LIG1, PMM1, POLD2, ATP7B, NT5M, SLC25A13, IGSF3, AK1, DVL3, PRDX4, SLC35A1, AKR1B10, NTRK3, TARBP2, FBN2, PITPNA, HOXB5, GTPBP4, PRRG1, PHKA1, ADAM12, CYP4B1, DLC1, CNTN6, E2F1, CX3CR1, IL22RA1, GCA, CCNF, CLCN4, RRAS, TGFBR3, CPOX, KCNJ8, SUPT3H, BMPR2, TGFB2, F2RL2, DCK, IL11RA, KPNA4, SLC7A5, PNRC1, ALOX5AP, FABP4, PC, KRT16, NCBP1, PSMA4, CTSS, PURA, PSMD14, MUC1, AURKB, FOS, TDG, MCM5, MMP28, UGT8, PGK1, TMEM147, NOX4, HMMR, XRCC4, HPGD, MSRA, LOX, CD36, PCF11, CXCL12, PARP4, KLHL2, EIF3J, TSPAN2, HDAC2, TMEM50B, SNRPC, GPR87, TROAP, SNRPD2, STIL, PAX9, EIF5A2, TACC2, PCDH9, NDFIP1, ST3GAL6, RFC3, GPR161, IL1R1, VPS72, RIPK1, MRPS12, STX6, FMO3, GUCA1A, ETS1, JUP, TSPAN5, KPTN, MAPRE2, ARHGEF10, TNS1, OPTN, SYNPO, ADPRH, PLLP, TMPRSS2, MACF1, AR, SLC25A20, CTNNAL1, SYNJ1, PSMA7, EPAS1, RUSC1, SLC26A2, CELSR2, HPN, PLK4, ARHGAP6, CITED2, PLOD1, GMNN, RPH3AL, SLC25A4, SRPX, NPY1R, GTF3C3, MIF, F12, UNG, RDH16, IGFBP2, PDE4DIP, MCM3, EGFR, HPRT1, BARX1, MAK, AOC3, POLR2G, RBP1, DHCR7, ENOPH1, DLL3, CSTF2, EPHX2, PPP1R2, NUCKS1, SELENBP1, PRPF4, ENO2, MTHFD1, NR2F1, ABCE1, AKTIP, CLDN5, KCNA5, PAK1, RPA3, POLQ, CDH1, RCE1, RPGR, HSPD1, MYLIP, RUNX1T1, CDC42SE1, PRDX2, GTF2IRD1, DPP4, PRPS2, RFC2, S100A4, ACSL5, PKP2, PCDH17, CFD, CAMP, OVOL1, PSMB7, APEX1, RFC5, SFTPD, CBX1, ROCK2, RASSF8, PLP2, STX11, GPX2, TSC22D1, PCCA, FST, NOLC1, AMMECR1, SHC3, ALDH3B2, TSPAN3, BUB1, CALCOCO2, EGR1, USP5, TIMM9, FGF18, CYP27A1, COX8A, MRAS, TPPP3, PTDSS1, EZH2, EIF4EBP1, NME5, RAD1, SLC39A8, IRF1, C7, SLC25A5, HMGB3, ACADSB, SYNGR3, ITM2B, FSTL3, SEC61A1, NUCLEOLIN, MRPS30, GPX3, KDR, NXT1, LBR, NIPSNAP1, CDH3, SDC1, PTPRM, PHF1, TRIM44, EPB41L4A, MPZL1, TBL1X, CALU, TGM2, SLC2A1, SLC33A1, NDRG2, MAPK13, SOX17, COX5B, NTRK2, MAGEF1, TTK, ST6GALNAC5, EVI5, CHAF1A, COL11A1, FGF14, SNAI2, GSTM5, TYMS, PPP1R12B, CNNM1, LETM1, ASPA, HSD17B10, ATP2B4, GPR19, ATG7, GJA4, ENG, CYP27B1, CTTN, DDX56, BIK, HAX1, SSTR1, CALCRL, CTDSP2, CYP4F11, CTSF, GNAI2, CSE1L, GREM1, CENPI, EIF1B, CASP2, FAP, BLM, TTN, PPAT, COX6C, PYGL, NUP155, TOPBP1, CIB2, MAP3K14, MPP1, ABCC5, TPD52, MSH2, PPP2CB, TIMELESS, SNTB1, SRPK2, TLR4, UTRN, FRY, YKT6, SLC1A1, ITGB4, SOD3, CXCL14, PLA1A, CENPE, SPTBN1, WDR3, BMP2, RPS6KA1, AZI2, TBCE, UGDH, EEF1E1, DPM1, SLC7A7, EIF2AK2, ITGA6, SERPINI1, DCUN1D1, SNX1, ADRM1, ADD1, IQGAP2, SGCG, PPIH, CA4, BMP5, PARVA, MSRB2, PDCD6IP, COL4A3, STX2, DNASE1L3, HSD17B6, PBX3, PIP5K1B, DR1, CDKN1C, GALNT1, CCNA2, NUDT21, PIGR, METTL1, GGH, CYB5R2, SEMA7A, TWIST1, KIF3C, EPHA1, WFS1, ACLY, NTS, RECQL4, PTPRB, CA12, CDC7, POLE, KPNB1, TRIM36, DEK, KIF23, CDC42EP2, GAMT, LYPD3, RAD54B, SMARCD3, ATF3, PDS5B, LRRC32, SLC7A2, IL1RAP, POLB, KRT10, PITX2, PNO1, PHGDH, RUVBL1, PSMC4, SMARCC1, MYEF2, NPC2, TXNDC9, AHCY, ABCA8, RAP2B, GAS7, VAT1, FXYD3, VAMP3, PRC1, GAK, GADD45G, PERP, CX3CL1, CDK4, WASF3, PROS1, ANXA11, APOH, RCN2, SCN2B, MYL6B, RPS6KB2, AIM2, ADA, DSG2, PCNA, SLC37A1, RNASEH2A, TCTA, TSPAN13, FAT2, BANF1, ITGA9, EZH1, SLIT3, CCDC68, IL2RA, PKP1, TFF3, IRAK1, SH2B3, DACH1, CCND3, ARHGEF2, PAX6, PRCC, SRGN, EBP, CD81, RCAN2, SIAH2, CLIC3, CFP, TMPRSS4, MMP10, TRPM2, FYCO1, MED20, CD93, TAF1A, POP7, DIRAS3, EXOSC5, HEBP2, ABCG2, PKP3, NKRF, TRPV2, P4HB, MED27, NPDC1, ELOVL4, PRIM2, LCAT, STX7, RGS20, NEK2, PIR, CYC1, PRAME, FMO5, PIK3CA, SERPINB7, SLC2A4RG, NR4A3, PDLIM3, PIK3R2, KCNJ15, MYLK, COPS3, MAN2A2, ASL, PALM, SORBS3, ADD2, ADH1C, MEIS2, DNAI1, ENTPD7, PSME3, CIRBP, PSMB2, LSM5, PUS1, AUP1, COX7A2L, AP2S1, DUSP6, ING3, PDE2A, GPRC5A, FGFR4, TPM4, MAN1A1, HYAL1, CNN1, ITIH3, ADCY6, CETP, RNMT, TIMM8B, PAFAH1B1, CD34, SPTBN2, CBR1, TRPC6, MLF2, OLR1, ST3GAL5, NR0B2, EXO1, TIMM44, SESN1, COL5A1, STX3, BAG1, NDRG1, COL1A1, NRGN, SLC7A8, SNX2, MEF2C, CDC123, PKIG, COL13A1, SFXN3, ACOX2, PFDN4, AXL, LAMC3, PLD1, DLG1, STAT4, CCNC, RHCG, RNF7, MITF, CCNB2, GMFG, DUSP1, RASL12, POLE3, CEACAM6, ANXA5, TMED2, LSM1, PHB2, ANXA4, MDK, ATP1A2, RPP40, PAFAH1B3, HMBS, TUFT1, JUN, PPARGC1A, SRPRB, GPD2, GAD1, PDLIM2, PGD, CFH, SDF2L1, ADORA2B, WASF1, DLX5, UNC13B, EIF4G1, UIMC1, MOAP1, BAG4, CD1C, SHOX2, SLC39A6, EPOR, SH3BGRL, TDO2, MYO5C, NR3C1, CHEK1, TP63, IGF2BP2, APRT, PLXNB3, CDKN2A, TSPAN8, BID, EDNRA, ITGB8, SERPINB3, AURKA, B4GALT3, RGS2, PRDM16, MPDZ, NEBL, FOXK2, PAPSS2, MMP1, BTD, PRDM5, EPHB3, RTN1, NFIC, LAMA4, DUSP22, PRKDC, YARS2, ARHGEF5, CD33, SVEP1, VIPR1, HOMER3, ZDHHC13, ALOX12, CRABP2, TRPS1, FOLR3, PRMT5, MARCKSL1, KIF22, ACTG2, ARRB1, IL18R1, DSG3, RASSF1, DPT, DPEP2, NDUFA1, PAK2, SERPING1, S100A11, PRKX, DNMT1, PCYT1B, TLE2, LMCD1, TGFB1I1, KLK6, HEYL, IL7R, SPARCL1, CDKL2, HOXB7, KLF2, IKZF4, NEDD9, RRAD, CDK5, NFAT5, CKMT2, JUND, SUPT16H, CLDN18, KCNAB1, IDH2, TCEAL1, CDK6, CACNA1D, IGLL1, ETFA, PSMC5, ZW10, CPSF6, PLEKHB1, RSU1, SMC2, RAD54L, FBXO5, GSS, UBE2C, HERC1, HMGA1, DNM1L, SPRY2, SNRPE, PSMD1, CASQ2, ACADL, CHST2, IFIT5, FH, BYSL, CAT, SORBS1, DHCR24, UBE2H, PFKL, KLF5, ITPR1, PRKCE, CD59, GABARAP, HYOU1, GCHFR, NR4A1, MAZ, CCT4, TMED3, MYOZ1, LIG3, SNRPD3, LTBP2, IGFBP6, FXR1, SPINT2, NINJ2, SLC22A3, B4GALT4, DES, PDE4D, LMO7, FEN1, ZNF146, CRKL, CDH19, IVL, TNS3, REPS2, DPYSL2, PODXL, DUSP11, GMDS, C4BPA, PI3, POLR2D, MAP3K8, SMO, POLR2K, CTSO, KLF6, SMAD6, TXNL4A, HDAC1, RAB3B, MDH1, EMP2, ID2, SELPLG, GNG11, ERCC5, DDAH1, VDAC3, PCCB, SLC35B1, VSNL1, CPB2, KLHL12, TCOF1, EDN2, POLR3G, TIE1, MYOC, LSM4, SFTPC, REV3L, CALML5, CDK2, DAPK2, KCNK3, KCNB1, COXFA4L2, SMC4, KIF13B, HIF3A, E2F6, NAP1L4, CCT6A, WWP2, PSMD8, GJB3, UBFD1, MAGI2, KPNA5, TYRP1, C6, PGC, GPC1, SGCA, ATP6V1C1, ZNF639, GAS6, PRPF19, COPS7A, COL3A1, MASP1, GLTP, DCP1A, ADCY9, TPD52L1, SFN, VAPA, ICAM2, PPM1G, PDE5A, LYST, GADD45B, FTSJ1, PTGER4, PAK6, PTPRF, MFNG, KPNA1, IL7, MBNL2, NDC80, ITM2A, COX6B1, AKAP11, ADAM23, FBXL6, GNL2, WDR4, HSPB8, FHOD1, CTDSP1, LHX2, RAPGEF4, PES1, PDE1C, MGAT4A, EIF3B, EFEMP1, LYVE1, YWHAZ, HOXC10, RRAGA, ERBB4, ATRN, KIT, ACSM3, BMP7, HNMT, NMD3, GPA33, CDO1, AQP4, COPB2, TGFBR2, ACACB, TAF2, MTX2, CXCL13, MGST3, COPS6, PDIA4, ATF5, G3BP1, SENP2, SUB1, FBP1, SCNN1B, PLXNA2, EIF3I, LPL, PRKCD, S100A9, RAD51AP1, ST14, HR, CBX3, ABR, MAOB, PRKCH, ATR, HLF, AP1S1, PTHLH, NFIB, FHIT, KLF9, STT3A, TIMP3, ALOX15B, MEST, MAPK6, XPO1, RPL15, NPL, NXF3, NUP50, FBLN5, TFR2, SEMA3G, KIF11, P4HA1, KCNJ10, MALT1, TFPI, QDPR, PSMB3, LGALS3, BCL11B, EGFL7, ME3, SFTPB, IL18RAP, PPARG, SGPL1, SPHK1, DYNC1LI2, UBL3, WDR13, TYROBP, SAP18, SNRPB, HSF2BP, NBEA, PSMD11, KRT7, KLF4, BNC1, DPP3, RNF130, COPZ2, VPS11, RAD51C, TSPAN12, LTBR, GTF2E2, NFE2, RPN1, ACTL6A, RAE1, MKI67, ACBD3, MTX1, HOXA1, ATP8A2, AKAP12, NDUFA9, DMD, MYO9A, GATA6, HCFC2, SLC7A1, SLC43A1, CEBPG, F8, PXMP4, CYP3A5, TWF1, DAPK1, RHOA, TK1, FILIP1L, SELP, CACYBP, COX5A, LIMK1, FCN1, FHL1, TRAK2, DGKA, COASY, RAPGEF3, MRPS15, FKBP4, DDR2, RAB17, COL7A1, F11R, ILF3, ESPL1, MAOA, STK24, GJA3, CKS1B, SLC38A1, RBMS3, CCNI, NRBP1, SLCO2A1, CREBL2, SLC16A5, FAM8A1, CCRL2, ADSL, PTPRN2, DDC, PRRG4, SH3GL1, MRPL17, ATXN2, NSDHL, CLDN1, USP25, DLG5, SYNCRIP, KRT19, IL12RB2, ALDH3B1, POLE2, CLUL1, HAT1, TIMM17A, DNMT3A, ARHGEF3, GLRX, NPFF, CCT2, CADM1, FAM107A, PFKP, MTM1, DSTN, RANBP1, HK2, PPIF, SQLE, GTF3C2, RAD51, XRCC3, DUT, GALNT2, PCM1, CDK5R1, CHAF1B, CTSH, ACOX3, CD52, CACNA1C, NONO, FGF9, CPSF4, TBX2, NPR1, SNRPB2, ARL4C, F10, KCNK5, UBL4A, CST3, GTF2E1, LY6D, SP110, PHF11, NARF, CDKN3, LEF1, RGN, VRK2, GPSM2, RAB14, BCL2L11, SDC4, YEATS4, SORD, PFKFB4, PLCB4, FBLN1, ALPL, BLMH, DMXL1, PHYH, MKKS, ADRB1, POLA2, MAP3K3, NDUFB5, TFAM, CSF3R, LY75, SLC8A1, CRYL1, POLR2F, FOXF2, MTHFD2, UCHL3, PFN2, DRG1, RAD23A, DSC2, GPNMB, HDGF, TGFA, CDC6, MMP14, HSPB7, ANKRD1, TFCP2, ALDOA, HIF1A, UCHL5, KIF2A, GINS2, GFRA2, EYA4, PRKAR1A, DSP, SLC5A6, ABLIM1, RGS5, RPS6KA2, GYS1, CTNNA1, NMB, VCAN, MARCO, CASP3, MAL, GOT2, IGF2BP3, MAN1C1, GAL, SERPINB2, LDHA, CD151, SLC3A2, XRCC6, ZNF74, CD55, TLR3, CBR3, CHKA, TFAP4, GNB5, SLC1A5, PIK3C2B, EDNRB, AQP1, IGFBP3, TRIM29, ITIH4, RFX2, UBE2V2, PTPN21, FZD4, MEA1, PLCB2, STAMBP, RAD21, SPRR3, UMPS, RECK, SYT1, THBS2, HLTF, SRPK1, ITPA, CALB1, NHERF1, GOT1, KIF2C, CKB, FCGRT, ADM, SPTAN1, INA, AVEN, SCGB1A1, TEKT2, KCNQ1, CACNA1H, RGS11, OSGIN1, BTK, SKP2, ADAMTS12, KRT31, SNRPA, GAL3ST1, NOD1, PRKD1, UCHL1, ELN, ATP1B2, CSNK1G1, MRPS35, CLPP, HSD17B1, GRK5, RORC, POSTN, DNAAF11, ACADVL, PRKAB2, TIMM17B, TEAD4, MYH11, PDCD10, DKK1, TJP1, PLK1, LMO2, FGFR1, PECAM1, CA9, COL17A1, PMP22, TSPAN32, PARP2, PER2, CACNA2D2, KRT15, NCK1, TFG, GNAQ, CCT7, BAZ1B, VSIG4, FGD1, ABCB6, RAPGEFL1, SLC16A1, RANGAP1, IFI16, SMUG1, SLBP, SLC39A2, AP1S2, IL1RN, ALDH6A1, PGR, FBXO22, ETS2, KCNK1, COCH, AATF, PAM, BARD1, CLEC1A, HAGH, DMPK, SEC22A, MTHFR, UBE2M, C17orf75, TPPP, TK2, MYO7A, NR3C2, NR4A2, TFDP1, HRAS, ATP1B3, WNT5A, RAMP2, CLCA2, POLR3D, NUP107, NDUFAB1, VBP1, RRP1, CRYM, GCAT, CLIC2, MMP9, FOLR1, CLEC10A, SERPINH1, SEC61G, COL4A4, RAP1A, DDX18, PACSIN2, ZNF217, HYAL2, ANXA6, PTS, CDC25A, GABARAPL2, EMCN, MRPS7, MCM6, ICA1, PRELP, TPX2, TCF15, SOX4, RBL1, XPC, PTPRU, FHL5, ENOX2, GFRA1, NR5A2, NIT2, LMNB1, RASSF7, PEBP1, CPA3, SPOCK1, NKTR, SLC1A4, VEZF1, TFRC, CLIC5, CISH, KRT5, WFDC1, PLA2G1B, DGKD, PRKCZ, ANK3, PSMB5, HSD17B4, SPRR1B, RCBTB2, FGFBP1, CDH5, UBE2A, GNG4, RRM2, NRCAM, AMT, CCPG1, MYBL2, HOXD11, CDC27, FARSA, PPBP, DYNC1I1, DNAH9, JAG1, CLN5, GART, CLCN6, CYP24A1, COPE, C5, PSAT1, LAD1, PTGDS, CEP250, CAV1, DPYD, P2RY6, MDH2, LTBP4, TMPO, APEX2, STK10, ETV1, PTPRZ1, LRRFIP1, PPP2R3A, LIFR, PTPN2, VIM, ALG3, FCN3, RANBP17, PSMD12, PCYT1A, SPP1, MNDA, FLI1, EIF6, VGLL3, HDAC5, RAB38, EHHADH, GJB5, RAPGEF2, JAM2, SLC2A5, IER2, MTIF2, ALG6, THOP1, PTGIS, FASTK, COX7A1, SLC4A3, ANK2, SLIT2, PDK1, RNPS1, TSPYL2, KDELR2, GYPC, SGCE, ACVRL1, MRPL28, SHMT2, DUS1L, STXBP1, BHMT2, NDUFB4, APBB1IP, AQP3, MMP13, PHB1, NFS1, FGF7, SLPI, PER3, KHSRP, SMARCB1, STIP1, GCLM, SMAD7, TNFRSF14, LAMA2, WIF1, APBA2, SLC7A11, TOR3A, SSR3, B3GNT4, PSMD3, CKAP4, TPK1, PMAIP1, WNT10B, CENPF, COPS2, DNMT3B, KCNG1, NISCH
Column: mmc1.xlsx-Table_S12-Unnamed_1
Caption: Supplementary data 1

Genes (56): TRIP13, MCM5, PCNA, AURKB, HMMR, PLK1, POLQ, RAD51, NEK2, CDC25A, TYMS, RFC3, CKS1B, TTK, CCNE2, MCM3, KIF11, SMC4, SMC2, CCNA2, CCNB2, RAD54L, PBK, MKI67, TK1, BRCA1, RFC4, MYBL2, FEN1, KIF2C, AURKA, CHEK1, KIF23, UBE2C, CDK2, CDKN3, MCM6, CENPE, EZH2, CENPF, CDC6, PLK4, CCNF, NDC80, CDC7, PRC1, RAD51AP1, TPX2, BUB1, FBXO5, POLE2, GMNN, EXO1, ESPL1, RRM2, GINS2
Column: mmc1.xlsx-Table_S13-Unnamed_1
Caption: Supplementary data 1

Genes (30): RBBP8, PARP2, E2F2, ERCC5, MSH2, RFC2, REV3L, XRCC6, MLH1, FANCA, TOPBP1, RECQL4, POLE3, POLB, LIG3, CDC27, RPA3, RAD54B, UNG, APEX1, RAD1, RAD21, RAD51C, ATR, XRCC3, BARD1, CDK6, POLD2, SLBP, DUT
Column: mmc1.xlsx-Table_S13-Unnamed_5
Caption: Supplementary data 1

Genes (106): KIT, UBE2M, PES1, PC, MDH1, GTPBP4, SERPINH1, MMP14, VBP1, HIF1A, PSMD12, BCL2L11, CCT6A, SLC2A1, COPE, PSMD1, LDHA, CDH5, FGF7, CXCL12, ME3, ACLY, FOLR1, PSMB2, PSMD11, GNL2, KDR, FH, GART, PGK1, PGD, SPTBN2, CCT4, CCT7, HDAC2, WDR3, NOLC1, TJP1, TMED3, CRTAP, KDELR2, PIK3CA, COL4A3, COL3A1, EIF3B, WNT5A, SYNCRIP, COL7A1, PLOD1, CAV1, HK2, DDX18, RPN1, RPL15, LGALS3, TMED2, CD55, MMP9, COL4A4, VCAN, LOX, CDK5, NLE1, JAG1, SPTAN1, PNO1, PECAM1, EGR1, POSTN, P4HB, AATF, PSMD8, YKT6, SNAI2, ABCE1, ELN, COL11A1, TGFB2, NMD3, RHOA, DDX56, PSMA4, PSMA7, P4HA1, COPZ2, PLOD2, CD59, PSMC5, ANK3, TLR4, JUN, PDK1, RRP1, SPP1, PSMD14, SPTBN1, IDH2, BYSL, ZW10, ANK2, ME1, COL13A1, COPB2, ENO2, MDH2, ERBB4
Column: mmc1.xlsx-Table_S13-Unnamed_9
Caption: Supplementary data 1

Genes (38): MAPK6, PSMD3, PGR, RAD23A, PSMB5, AR, KPNB1, COPS6, PFKP, MMP3, PSMB3, UCHL5, UBFD1, DNMT1, FBP1, CCT2, UBE2A, COPS2, PSMB7, EIF3I, MAP3K14, PFKL, CASP3, SMARCA4, RUVBL1, ALDOA, CDKN1C, ENO1, HDAC1, FOS, PSME3, MMP1, E2F6, PAK2, PSMC4, ADRM1, HRAS, CDKN2A
Column: mmc1.xlsx-Table_S13-Unnamed_13
Caption: Supplementary data 1

Genes (14): POLE, LIG1, E2F1, PRIM2, CHEK2, POLA2, BLM, CHAF1B, TIMELESS, RFC5, RNASEH2A, CDK4, CHAF1A, KIF22
Column: mmc1.xlsx-Table_S13-Unnamed_17
Caption: Supplementary data 1

Genes (103): COL1A1, MAPRE2, CA9, NONO, NDUFAB1, NR3C1, KRT19, LAMB2, ABCG2, PLAU, NCBP1, TGFBR2, NDUFB5, GRIA1, STIP1, ENG, BMP7, HDAC5, BMP2, ITGB8, COX6B1, NUDT21, TXNL4A, BUD31, TGFA, SEC22A, GOT2, SNRPB2, KRT14, PPIH, YWHAZ, COX8A, PREB, STAMBP, S100A4, RNPS1, POLR2D, ILF3, NDUFA1, EIF4EBP1, SDC4, METTL1, SERPINA1, PPARG, F8, PRPF4, FGFR4, ITGA9, SDC1, WDR4, VWF, RANBP1, NDUFA9, COX5B, NXT1, ATF3, KL, CPSF6, TEK, ITGA7, TIMP3, ANXA5, ADA, KRT5, FGFR1, ETS1, RAE1, CYC1, MMP13, GPD2, SMARCB1, AXL, VIM, POLR2K, LAMC3, SMAD7, MUC1, SFN, XPOT, XPO1, COL17A1, POLR2G, TNS1, NDUFB4, DKK1, LAMA2, CDH1, COX6C, CD34, GSR, LSM5, POLR2F, PYGL, TFG, RASSF1, EGFR, PMAIP1, MEN1, LYVE1, IGFBP3, KHSRP, FTSJ1, FGF18
Column: mmc1.xlsx-Table_S13-Unnamed_21
Caption: Supplementary data 1

Genes (105): SNRPB, ILF2, STX2, LEF1, CKB, DAPK1, TWIST1, NUCLEOLIN, PRPF19, AP1S2, GNG4, UMPS, UTRN, GNAQ, FST, DPYD, VAPA, AK1, RRAS, SNRPE, CD1C, TGM2, CD151, CD36, MED20, MED27, SLC43A1, SRGN, HSPD1, ITPR1, MYL9, TPD52, NCBP2, SNRPD3, IL7R, ACTG2, PHGDH, ATP8A2, ADCY9, CD33, SORBS1, ETS2, TFRC, IL1RN, SNX2, CRYL1, PRDX2, STX11, GNAI2, AP1S1, AOC3, SNRPC, CLCN6, MYLK, CCNC, LSM1, CLDN5, PAK1, KPNA1, SORBS3, MTHFD1, DNMT3A, LSM4, GNB5, PRKAR2B, ICAM2, DMD, ASL, VAMP3, DNMT3B, STXBP1, STX7, STX6, SLC7A8, FOXA2, SMARCD3, MYL6B, SLC38A1, KLF4, CAD, TPD52L1, IRF1, STX3, RANGAP1, FXR1, SLC3A2, LAMA4, GAMT, APBB1IP, SNRPD2, ITGA6, ATP1B3, CALCOCO2, ADAM12, SLC7A7, PAX6, VSIG4, TBL1X, SELP, GAK, ADCY6, TPM4, SLC7A5, GNG11, SNRPA
Column: mmc1.xlsx-Table_S13-Unnamed_25
Caption: Supplementary data 1

Genes (8): DSG2, DSC3, JUP, PKP3, PERP, CDH3, COPS3, DSC2
Column: mmc1.xlsx-Table_S13-Unnamed_29
Caption: Supplementary data 1

Paper: PMC9985037
